Paper: PMC10822863
Gene lists read by software from the paper's tables and supplementary files (Rummagene). Names were converted to human gene symbols, whatever the organism studied; row order is not kept.

Column: 41598_2024_52755_MOESM1_ESM.xlsx-Sheet1-Geometric_parameters_of_the_nasal_septal_perforation_NSP_and_CFD_variables_in_relation_to_NSP_and_in_the_nasopharynx_before_closure; 41598_2024_52755_MOESM2_ESM.xlsx-Sheet1-CFD_variables_in_the_nasopharynx_after_closure; 41598_2024_52755_MOESM3_ESM.xlsx-Sheet1-Comparison_of_CFD_variables_in_the_choanae_before_and_after_closure
Genes (9): SP1 SP8 SP4 SP9 SP5 SP6 SP7 SP2 SP3
